Gene lists read by software from the paper's tables and supplementary files (Rummagene). Names were converted to human gene symbols, whatever the organism studied; row order is not kept.

Genes (14): ANGPTL4, CDKN1C, CXCL8, FABP4, FOXO1, MMP9, MT-CO2, NANOG, PDGFB, PDK4, SLC2A1, SRC, VEGFA, WT1
Column: PPAR2020-3608315.nxml--PPAR_beta_delta_target_genes
Caption: NANOG, c-KIT, PDGFB, PDGFRB, ANGPTL4, PDK4, FABP4, CDKN1C, SRC, EDG2, FOXO1, GLUT1, and SLC1-A5 (**Table 1**)  List of target genes of PPAR beta/deltaCalcineurin ACOX2VEGFMMP9LEPTINIL8WT1NANOGc-KITPDGFBPDGFR betaANGPTL4PDK4FABP4CDKN1CSRCEDG2FOXO1GLUT1SLC1-A5

Paper: PMC7443046
